Paper: PMC7154685
Gene lists read by software from the paper's tables and supplementary files (Rummagene). Names were converted to human gene symbols, whatever the organism studied; row order is not kept.

Column: CMI-22-e13151-s002.docx-1-
Caption: with an arrayed siRNA library against 112 mouse genes involved in membrane trafficking (Tables **S1**)  Table S1. Results of high‐throughput siRNA screen for enhanced intracellular growth of Legionella pneumophila ΔsdhA Lux+. Table S2. shRNA screen against membrane trafficking genes. Table S3. shRNA screen against Rab11‐associated genes  Click here for additional data file
Genes (100): WASF2, RAB4B, PACSIN3, SH3GLB1, CIB1, CAMK1, CBL, VAMP1, SYNJ2, GORASP1, STAU1, AMPH, PICALM, CDC42, AP1M1, CLTC, PACSIN1, EPN3, VAPA, EPS15, RAB3A, ARFIP2, RAB4A, ROCK1, AP1B1, ARPC1B, RAB11B, PIP5K1B, AP2A1, RAB5C, RAB8A, ACTR3, ARF1, CIB2, CBLC, AP1M2, RHOA, WASF3, DNM2, DAB2, CLTB, VAV2, ROCK2, AP2A2, CAV2, SYT1, RAC1, RAB3C, EPN2, RAB5B, PAK1, VAMP2, HIP1, ATP6V0A1, LIMK1, EFS, PIK3CG, CAV3, SYT2, EPN1, MAPK8IP2, EEA1, GRB2, CBLB, ARF6, EZR, FYN, HIP1R, AP2B1, DNM1, PIK3C2G, CYTH3, SH3GLB2, ITSN1, AP2M1, ACTR2, NEDD4L, RAB8B, BIN1, CLTA, RAB6A, DNM3, WAS, ARPC4, NSF, MAPK8IP3, RAB3D, RAB3B, ARRB2, RAB11A, ATM, RAB5A, MAP4K2, WASF1, ITSN2, ARPC2, VAPB, RAB29, SNAP91, ADAM10
